Source: Rummagene, which extracts columns of genes from supplementary tables. Genes are given as human symbols even where the study used another organism, and not in the table's order.

Genes (13): CCL2, CXCL10, EGF, HGF, IL10, IL13, IL15, IL17A, IL2, IL27, IL4, KITLG, LIF
Column: v1.xml-Table_4-Cytokines

Paper: PMC13707683
